Paper: PMC7595156
Gene lists read by software from the paper's tables and supplementary files (Rummagene). Names were converted to human gene symbols, whatever the organism studied; row order is not kept.

Column: 41598_2020_Article_75536.nxml--Signature_C1
Genes (8): CXCL10, IL6R, VEGFA, IL2, CCL2, IL17A, IL6, IL15

Column: 41598_2020_Article_75536.nxml--Signature_S1
Genes (9): IL4, IL6R, IL10, IL5, IL13, IL2, IL7, IL17A, IL9
